Paper: PMC11405533 (part 1 of 2)
Gene lists read by software from the paper's tables and supplementary files (Rummagene). Names were converted to human gene symbols, whatever the organism studied; row order is not kept.

Column: 41598_2024_Article_67270.nxml-Table_3-Gene_symbol
Genes (96): CD209, CLEC12A, CLEC1A, CLEC1B, CLEC4D, CLEC4E, CLEC4G, CLEC5A, CLEC7A, CLEC9A, DHX58, IFNA1, IFNA2, IFNA4, IFNAR1, IFNAR2, IFNB1, IFNE, IFNG, IFNGR1, IFNGR2, IFNK, IFNLR1, IFRD1, IL10RB, IRAK1, IRAK1BP1, IRAK2, IRAK3, IRAK4, IRF1, IRF2, IRF2BP1, IRF2BP2, IRF2BPL, IRF3, IRF4, IRF5, IRF6, IRF7, IRF8, IRF9, JAK1, JAK2, JAK3, LTA, MAVS, MYD88, NLRC3, NLRC5, NLRP1, NLRP12, NLRP13, NLRP14, NLRP2, NLRP3, NLRP5, NLRP6, NLRP8, NLRX1, NOD1, NOD2, OLR1, RIGI, RIPK1, RIPK2, STAT1, STAT2, STAT3, STAT4, STAT5A, STAT5B, STAT6, STING1, TICAM1, TIRAP, TLR1, TLR10, TLR2, TLR3, TLR4, TLR5, TLR6, TLR7, TLR8, TLR9, TRAF1, TRAF2, TRAF3, TRAF4, TRAF5, TRAF6, TRAF7, TYK2, UNC93B1, ZBP1

Column: 41598_2024_67270_MOESM2_ESM.xlsx-Supp_Table_S2_BUSCO_Incomplete-Gene_Symbol
Genes (373): A4GNT, ABHD15, ACSL5, ACVR1B, ACVR1C, AGO1, AGO2, AICDA, AIRE, AKAP8, AKT2, ALDH1A3, ALKBH6, AMDHD2, AMHR2, AMPH, ANKRD10, ANXA13, ANXA3, AP3M1, AQP1, AQP10, ASPG, AWAT1, B4GALT5, B9D1, BCL7B, BMP1, BMP6, BMPR1A, BOC, BOK, C11orf65, C2, C2orf80, C3orf18, CA3, CABP4, CACNG1, CAMKMT, CAPN10, CARD19, CAVIN1, CBFB, CBR4, CCDC17, CCDC183, CCDC28A, CCDC28B, CCDC62, CCDC85A, CCS, CD164, CDC42BPG, CDK18, CEP20, CFAP119, CFAP157, CHCHD6, CHRNB1, CHRND, CINP, CKMT1A, CKMT2, CLN6, CLSTN3, CNNM2, CNNM4, COL11A1, COL15A1, COL16A1, COL17A1, COL23A1, COL3A1, COL4A1, COL4A2, COL4A3, COL4A4, COL4A5, COL4A6, COL5A2, COL5A3, COL7A1, COL9A1, COL9A2, COL9A3, COLEC11, COLQ, COPRS, COQ4, CORO1C, CRB2, CRIPT, CRYGS, CSRP1, CYB561, CYB5R1, CYP51A1, CYRIA, DAND5, DAW1, DBR1, DCDC2B, DCDC2C, DGAT2L6, DGCR2, DLK1, DLL1, DMPK, DMRTA2, DMRTB1, DPYSL4, DR1, DSG3, DYNC1I1, DYNC1I2, DYTN, E2F2, EEF1AKMT3, EFNA1, EGF, EIF1AD, EIF2AK1, EMC8, EMP3, ENKD1, ERCC1, ERGIC1, ERLIN1, ERN2, EXO1, EXOC4, EXT1, F11R, F2, FAM131C, FAM149A, FAM174B, FANCE, FAT3, FBLIM1, FBLN1, FBXO11, FBXO21, FGD3, FGF3, FGF4, FGFR4, FHIT, FNDC4, GALNT14, GFRA3, GNA15, GNB3, GPC5, GPR157, GPR39, GPX7, GRIA4, GRP, GSC, GUCY1A2, GYS2, HABP2, HAUS4, HCLS1, HDAC7, HHATL, HK3, HS1BP3, HYCC2, IER3IP1, IFTAP, IL22RA2, IMMP2L, INAVA, INSIG1, INTS3, JAG1, JAG2, KHK, KIAA1958, KLC3, KLHL12, KLHL17, KRT75, KRT82, LBX2, LDB2, LDLR, LPXN, LRIG1, LRIG2, LRIG3, LRP10, LRP1B, LRPAP1, LRRC1, LRRC17, LTB4R2, LUZP2, LYRM9, MAMDC4, MAPDA, MECR, MED4, MEDAG, METTL14, MIEN1, MIF4GD, MMP20, MORN3, MPZL2, MPZL3, MRPL2, MRPL52, MRPL54, MRPS25, MTA2, MTERF4, MTG2, MTPN, MTRES1, NCBP3, NELFA, NHERF4, NID2, NINJ1, NIT2, NLRC3, NOL12, NRP2, OLFML3, OMP, OPTN, OSBPL7, OSR2, OVOL3, PA2G4, PAK4, PDCD2L, PDE9A, PDK2, PEG10, PI4K2B, PICK1, PIGH, PIGS, PIK3R4, PLAT, PLAU, POLR2G, POPDC2, PPARG, PPP1R16A, PPP1R7, PPP2R5E, PRKAG1, PRSS8, PSMB9, PTCHD4, PTGES, PTGIR, RARRES1, RBM34, REEP4, REXO2, REXO4, RGMA, RGP1, RGR, RHBDD1, RND2, RNF183, RNF5, RNFT2, RSKR, RSPH10B, RSRC2, SAMD10, SAP25, SCARA5, SCN4B, SELENOM, SERPINB1, SERPINC1, SETD6, SF3B3, SHISA9, SLC10A7, SLC12A4, SLC17A8, SLC18A1, SLC18A2, SLC25A25, SLC25A42, SLC27A3, SLC35A3, SLC39A3, SLC45A3, SLC7A7, SMAD9, SMIM19, SNAI2, SNRPD1, SOHLH1, SPATS1, SPDEF, SPINK6, SPOP, SPOUT1, SPX, SRC, SRR, SRSF3, SRSF7, STARD10, SWI5, SYNGR4, SYTL1, TAB1, TADA2A, TATDN3, TBATA, TCF24, TFCP2L1, TGFA, THBS2, THG1L, TK1, TLL2, TM9SF3, TMEM129, TMEM231, TMEM237, TMEM255B, TMEM265, TMEM38B, TMEM82, TMEM95, TMPRSS11F, TMPRSS13, TNFRSF17, TOR3A, TPH1, TRIM11, TRIM8, TRNAU1AP, TRPC3, TRPS1, TSPAN18, TULP1, TXN2, TXNDC12, UNC50, UQCR10, VAMP8, VGLL3, VLDLR, VSIG2, VWC2, WASHC3, WDSUB1, WNT2, WT1, XPR1, YWHAB, ZC3H12D, ZCCHC7, ZDHHC21, ZFAND4, ZIC4, ZNF410

Column: 41598_2024_67270_MOESM2_ESM.xlsx-Supp_Table_S3_Arctic_Adaptation-Gene_Symbol
Genes (547): ABCC6, ABHD3, ACADVL, ACOX2, ACSL1, ACSL3, ADAMTS20, ADAMTSL4, ADCY5, ADCY6, ADCY7, AEN, AFTPH, AGBL1, AGFG2, AIF1L, AKT1S1, ALDH3A1, ANGPTL6, ANGPTL7, ANGPTL8, ANKDD1B, ANKRD33B, ANKRD61, ANO9, AOC3, APLP1, APOB, AQP8, ARFRP1, ARG1, ARHGEF26, ARHGEF39, ARID1A, ARL2BP, ASCC3, ASGR2, ATMIN, ATP10A, ATP13A4, ATP2A1, ATP9B, B4GALNT1, BAIAP3, BBLN, BDNF, BEST3, BFSP1, BMAL2, BRIX1, BUD23, C12orf60, C15orf40, C17orf78, C18orf54, C1R, C2orf42, C2orf81, C6, C9, C9orf152, C9orf43, CA11, CABP5, CAD, CALHM4, CALM1, CALML4, CAPN15, CARMIL2, CASP3, CASR, CCDC138, CCDC183, CCNB1, CCR1, CCR3, CD274, CD69, CD79B, CDC37, CDC6, CDH15, CDH5, CDK5RAP2, CEP112, CEP131, CEP19, CES2, CHADL, CHRNA5, CHST8, CHTF18, CIC, CIDEA, CIMIP2A, CLEC1A, CLEC4F, CLUL1, CNP, COL10A1, COL19A1, COL5A3, COPG2, COX11, COX7A2L, CPPED1, CPT1A, CPT1B, CPT2, CREB3, CREB3L1, CREBBP, CRH, CRY2, CTDSP2, CTIF, CTSL, CUBN, CUL7, CUX1, CXADR, CYP1A2, CYP27B1, CYP2S1, DBH, DBI, DCAF15, DCPH1, DDX11, DEFB119, DEFB129, DGKG, DHX57, DICER1, DIO2, DLK1, DLX4, DNAI2, DNAJB2, DNAJC22, DNMT3B, DOCK6, DRC7, DSE, DSG3, DSP, DTX2, DUS2, E4F1, EDN3, EEA1, EFCAB12, EFCAB5, EGFLAM, EHBP1, EIF2AK2, EIF5B, ELOVL3, EME2, EPAS1, EPG5, EPHB2, EPS8, EPS8L1, ERCC4, ERICH5, ERMARD, ESRRA, ESYT3, EWSR1, FADS1, FADS2, FADS3, FAM162A, FAM174A, FAM174B, FAM221A, FASN, FBXO24, FCGBP, FECH, FGF21, FHOD3, FIS1, FN3KRP, FNDC5, FOXM1, FTCD, FYCO1, GABRR2, GADD45GIP1, GALNT14, GART, GATA5, GCC2, GGACT, GHSR, GIGYF1, GLIS3, GLRA3, GLT6D1, GNAS, GOLGA5, GP1BA, GPLD1, GPR171, GREB1L, GSDMA, GSKIP, H2BC13, HACL1, HASPIN, HEY2, HROB, HS1BP3, HS3ST4, HSF5, HTR1B, HTR3E, IARS1, IGF2R, IHO1, IL11RA, IL4R, INCA1, INSR, INVS, IPCEF1, IQCF5, IRGQ, ITFG2, ITGA3, ITGAM, ITGB7, ITIH3, IYD, JPT2, KALRN, KBTBD12, KCNA1, KCNA5, KCNH1, KCNMB2, KCNV2, KDM1A, KIAA0408, KIF7, KIZ, KLK15, KLK8, KNG1, KRT19, KRT23, KRT36, KRT80, KRTCAP3, KYAT1, LAMA4, LAMC3, LEPR, LIMS1, LINGO2, LIPE, LLGL1, LRP1, LRP5, LRPPRC, LYSET, LYST, LYZL1, MAN2C1, MAP1A, MAP3K8, MAPK12, MAPK3, MAPK8IP3, MARS1, MBD2, MBD6, MCEE, MDH1, MEGF11, MEIOC, MEP1B, MESP2, METTL16, METTL25, METTL5, MFSD6L, MGLL, MIEF2, MKKS, MLLT6, MLXIPL, MPP3, MPRIP, MRM2, MTCL1, MTMR10, MUC13, MX1, MYH9, MYO10, MYO5B, MYOM2, NAT8, NAV3, NCAM2, NDEL1, NEFM, NFKBIB, NGRN, NIM1K, NLRP5, NMT2, NOP53, NRF1, NT5C1B, NUCB1, NUDT1, ODAD3, OGFOD1, OR10AC1, OR11L1, OR1D2, OR1E1, OR1J4, OR1L6, OR2D3, OR3A1, OR4D2, OR52E2, OR5AC2, OR7D2, OR7G2, OXNAD1, P3H3, PAF1, PAOX, PAQR4, PARP14, PARPBP, PCMT1, PCNT, PDCD1LG2, PDIA2, PDILT, PER2, PGP, PHF7, PIK3R4, PIRT, PKIB, PKN3, PLA2G2A, PLAUR, PLCD1, PLCXD2, PLEKHG1, PLIN1, PMS2, POLR1A, PPARA, PPARG, PPARGC1A, PPL, PRDM12, PRDM16, PRKAA2, PRKAG2, PRODH2, PRSS21, PSAT1, PTGES, PTGS1, PTGS2, PTPRN, PTPRO, PYCR1, QTRT1, R3HDML, RAB34, RAB3D, RAD17, RAD23A, RAD51D, RAI1, RAMAC, RAP1B, RASA4, RASSF9, RBAK, RBBP8, RBMS2, RCN2, REDIC1, RETSAT, RFC4, RFLNB, RHBDF1, RLN3, RNASEH1, RNF149, RNF213, RNF43, RPL3L, RPS6KA2, RPUSD3, RTN4RL1, RYR1, SACK1G, SBDS, SCLT1, SDC1, SEC62, SERPINE1, SGK1, SGSH, SH3BP5, SHBG, SHLD1, SHPRH, SIRPB2, SLC12A9, SLC13A2, SLC16A10, SLC17A8, SLC22A14, SLC22A3, SLC25A10, SLC25A20, SLC25A29, SLC25A35, SLC27A5, SLC2A12, SLC2A6, SLC35A5, SLC35F6, SLC35H1, SLC45A2, SLC4A11, SLC5A2, SLN, SMYD1, SNAPC3, SNU13, SOCS7, SOX2, SOX8, SPAG7, SPATA31F1, SRMS, SRP68, ST8SIA3, ST8SIA6, STK39, SULT2B1, SULT6B1, SUN5, SYCP2, SYT10, TAAR2, TAFA5, TAGAP, TANGO6, TBC1D24, TBC1D4, TBX15, TECPR2, TEKT3, TEKT5, TESPA1, TFAM, THADA, THBS1, THUMPD2, TLCD3A, TLR4, TM9SF4, TMC2, TMC7, TMC8, TMEM114, TMEM200A, TMEM200C, TMEM45A, TMPRSS15, TNFRSF1A, TNK1, TOM1, TOP3B, TPD52L2, TRAIP, TRANK1, TRIL, TRIM32, TRIP6, TRPA1, TRPM8, TRPV1, TRPV3, TRPV4, TSC2, TSPYL1, TTN, TXNDC2, TYRP1, UBA3, UBE2Q2, UBXN2A, UCP1, UCP2, UCP3, UMOD, UNC119, UPK1A, URB1, USP20, USP25, UTS2R, VMP1, VPS13A, VTN, WARS2, WDR83, XIRP1, XKR6, XPC, YEATS2, ZAN, ZC3H18, ZCCHC14, ZCWPW2, ZDBF2, ZFP64, ZFYVE9, ZG16B, ZNF304, ZNF420, ZNF438, ZNF483, ZNF516, ZNF75A, ZNHIT1, ZSCAN2, ZSWIM1

Column: 41598_2024_67270_MOESM2_ESM.xlsx-Supp_Table_S4_Gene_Map_of_MHC-Gene_Symbol
Genes (175): ABCF1, ABT1, AGER, AGPAT1, AIF1, APOM, ATAT1, ATF6B, ATP6V1G2, B2M, B3GALT4, BRD2, BTN1A1, BTN2A1, BTNL2, C2, C4A, C4B, C6orf136, C6orf15, C6orf47, CCHCR1, CDSN, CFB, CLIC1, COL11A2, CSNK2B, CYP21A2, DAXX, DDAH2, DHX16, DXO, EGFL8, FKBPL, FLOT1, GABBR1, GNL1, GPSM3, GPX5, GPX6, GTF2H4, H1-5, H2AC1, H2AC13, H2AC14, H2AC15, H2AC16, H2AC17, H2BC1, H2BC13, H2BC14, H2BC15, H2BC17, H3C10, H3C11, H3C12, H4C11, H4C12, H4C13, HFE, HMGN4, HSD17B8, HSPA1A, HSPA1B, HSPA1L, IER3, KIFC1, KLRK1, LSM2, LST1, LTA, LTB, LY6G5B, LY6G5C, LY6G6C, LY6G6D, LY6G6F, MCCD1, MDC1, MICB, MOG, MRPS18B, MSH5, MUC21, MUCL3, NCR3, NELFE, NEU1, NFKBIL1, NKAPL, NOTCH4, NRM, OR10C1, OR10H2, OR11A1, OR12D2, OR12D3, OR14J1, OR2B2, OR2B3, OR2B6, OR2J1, OR2J2, OR2J3, OR2W1, OR5V1, PBX2, PFDN6, PGBD1, POLR1H, POM121L2, POU5F1, PPP1R10, PPP1R11, PPP1R18, PPT2, PRR3, PRRT1, PRSS16, PSMB8, PSMB9, PSORS1C2, RGL2, RING1, RNF39, RNF5, RPP21, RPS18, RXRB, SCAND3, SCGN, SFTA2, SKIC2, SLC17A1, SLC17A2, SLC17A3, SLC17A4, SLC39A7, SLC44A4, SMIM40, TAP1, TAP2, TAPBP, TCF19, TNF, TNXB, TRIM10, TRIM15, TRIM26, TRIM27, TRIM31, TRIM38, TRIM39, TRIM40, TUBB, UBD, VARS1, VARS2, VPS52, WDR46, WHR1, ZBTB12, ZBTB22, ZFP57, ZKSCAN3, ZNF165, ZNF184, ZNF311, ZNF322, ZNF391, ZSCAN12, ZSCAN16, ZSCAN23, ZSCAN31, ZSCAN9

Column: 41598_2024_67270_MOESM2_ESM.xlsx-Supp_Table_S5_MHC_variants-Gene
Genes (74): ABCF1, ABT1, AGER, ATAT1, ATF6B, B3GALT4, BRD2, BTN1A1, BTNL2, C4A, C4B, C6orf136, COL11A2, DAXX, DHX16, DXO, FKBPL, GABBR1, GPX5, H2AC1, HFE, HSD17B8, HSPA1L, LTB, MDC1, MUC21, MUCL3, NCR3, NEU1, NOTCH4, OR10C1, OR10H2, OR12D3, OR14J1, OR2B2, OR2H1, OR2J1, OR2J3, OR5V1, PBX2, PGBD1, POM121L2, PPP1R10, PPP1R11, PRRT1, RGL2, SCGN, SFTA2, SKIC2, SLC17A1, SLC17A2, SLC17A4, TAP1, TAP2, TAPBP, TNXB, TRIM10, TRIM15, TRIM26, TRIM31, TRIM40, TUBB, UBD, VARS1, VARS2, VPS52, WDR46, WHR1, ZFP57, ZKSCAN3, ZNF165, ZNF311, ZNF391, ZSCAN9

Column: 41598_2024_67270_MOESM2_ESM.xlsx-Supp_Table_S6_Innate_Immunity-Gene_Symbol
Genes (397): ACE2, ANPEP, ATF2, BRSK1, BSG, BTLA, CCL1, CCL11, CCL16, CCL17, CCL18, CCL19, CCL2, CCL20, CCL21, CCL22, CCL23, CCL24, CCL25, CCL26, CCL27, CCL28, CCL4, CCL5, CCR1, CCR10, CCR2, CCR3, CCR4, CCR5, CCR7, CCR8, CCR9, CD209, CD27, CD4, CD40, CD40LG, CD70, CEACAM1, CIITA, CLEC12A, CLEC1A, CLEC1B, CLEC4A, CLEC4E, CLEC4G, CLEC5A, CLEC6A, CLEC7A, CLEC9A, CSF2RB, CSF3, CX3CL1, CX3CR1, CXCL10, CXCL11, CXCL12, CXCL13, CXCL14, CXCL16, CXCL17, CXCL8, CXCL9, CXCR1, CXCR2, CXCR3, CXCR4, CXCR5, CXCR6, DDX41, DEFB1, DEFB103A, DEFB108B, DEFB109B, DEFB113, DEFB114, DEFB115, DEFB116, DEFB119, DEFB121, DEFB123, DEFB124, DEFB125, DEFB127, DEFB128, DEFB129, DEFB136, DHX36, DHX58, DHX9, DPP4, EBI3, EPO, EPOR, FADD, FAS, FASLG, FASN, FCAR, FCER2, GCG, GCGR, HAMP, HSPA5, IFIH1, IFNA1, IFNA2, IFNAR1, IFNAR2, IFNB1, IFNE, IFNG, IFNGR1, IFNGR2, IFNK, IFNLR1, IFRD1, IKBKB, IKBKE, IKBKG, IL10, IL10RA, IL10RB, IL11, IL11RA, IL12A, IL12B, IL12RB1, IL12RB2, IL13, IL13RA1, IL13RA2, IL15, IL15RA, IL16, IL17A, IL17B, IL17C, IL17D, IL17F, IL17RA, IL17RB, IL17RC, IL17RD, IL17RE, IL17REL, IL18, IL18R1, IL18RAP, IL19, IL1A, IL1B, IL1R1, IL1R2, IL2, IL20, IL20RA, IL20RB, IL21, IL21R, IL22, IL22RA1, IL22RA2, IL23A, IL23R, IL24, IL25, IL26, IL27, IL27RA, IL2RA, IL2RB, IL2RG, IL3, IL31RA, IL33, IL33R, IL34, IL36A, IL36B, IL36G, IL36RN, IL37, IL38, IL3RA, IL4, IL4I1, IL4R, IL5, IL5RA, IL6, IL6R, IL6ST, IL7, IL7R, IL9, IL9R, IRAK1, IRAK1BP1, IRAK2, IRAK3, IRAK4, IRF1, IRF2, IRF2BP1, IRF2BP2, IRF2BPL, IRF3, IRF4, IRF5, IRF6, IRF7, IRF8, IRF9, JAK1, JAK2, JAK3, JAKMIP1, JUN, KLK1, KLK10, KLK11, KLK12, KLK13, KLK14, KLK4, KLK5, KLK6, KLK7, KLK9, LENG1, LENG8, LENG9, LTA, LTB, LTBR, MADD, MAP2K1, MAP2K2, MAP2K3, MAP2K4, MAP2K5, MAP2K6, MAP2K7, MAP3K1, MAP3K10, MAP3K11, MAP3K12, MAP3K13, MAP3K14, MAP3K15, MAP3K19, MAP3K2, MAP3K20, MAP3K21, MAP3K3, MAP3K4, MAP3K5, MAP3K6, MAP3K7, MAP3K7CL, MAP3K8, MAP3K9, MAP4K1, MAP4K2, MAP4K3, MAP4K4, MAP4K5, MAPK1, MAPK10, MAPK11, MAPK12, MAPK13, MAPK14, MAPK15, MAPK3, MAPK4, MAPK6, MAPK7, MAPK8, MAPK9, MAPKAP1, MAPKAPK2, MAPKAPK3, MAPKAPK5, MAPKBP1, MAVS, MPL, MYD88, NAIP, NCR1, NFKB1, NFKB2, NGFR, NLRC3, NLRC4, NLRC5, NLRP1, NLRP12, NLRP13, NLRP14, NLRP2, NLRP3, NLRP5, NLRP6, NLRP8, NLRX1, NMI, NOD1, NOD2, NRP1, OLR1, PF4, PIAS3, RIGI, RIPK1, RIPK2, RPS6KA1, RPS6KA2, RPS6KA3, RPS6KA4, RPS6KA5, RPS6KB1, RPS6KB2, RPS6KC1, RPS6KL1, SBK2, SBK3, SIGLEC10, SIGLEC11, STAT1, STAT2, STAT3, STAT4, STAT5A, STAT5B, STAT6, STING1, TAB1, TAB2, TAB3, TAOK1, TAOK2, TAOK3, TBK1, TGFB1, THPO, TICAM1, TIRAP, TLR1, TLR10, TLR2, TLR3, TLR4, TLR5, TLR6, TLR7, TLR8, TLR9, TNF, TNFRSF11A, TNFRSF13B, TNFRSF17, TNFRSF18, TNFRSF19, TNFRSF1A, TNFRSF1B, TNFRSF21, TNFRSF25, TNFRSF4, TNFRSF8, TNFRSF9, TNFSF10, TNFSF11, TNFSF12, TNFSF12-TNFSF13, TNFSF13, TNFSF13B, TNFSF14, TNFSF15, TNFSF18, TNFSF4, TNFSF8, TNFSF9, TOMM70, TRAF1, TRAF2, TRAF3, TRAF4, TRAF5, TRAF6, TRAF7, TXLNA, TYK2, UNC93B1, ZBP1

Column: 41598_2024_67270_MOESM2_ESM.xlsx-Supp_Table_S7_CD_antigens-Gene_Symbol
Genes (340): ABCB1, ABCG2, ACE, ACKR1, ADAM10, ADAM17, ADAM8, ADGRE5, ALCAM, ALK, ANPEP, ART1, ART4, ATP1B3, B3GAT1, BCAM, BMPR1A, BMPR1B, BSG, BST1, BTLA, C5AR1, CCR1, CCR2, CCR3, CCR4, CCR5, CCR7, CCR8, CCR9, CD101, CD109, CD14, CD151, CD164, CD177, CD180, CD19, CD1A, CD1B, CD1E, CD2, CD200, CD207, CD209, CD22, CD226, CD24, CD244, CD247, CD248, CD27, CD274, CD276, CD28, CD2AP, CD2BP2, CD300A, CD300C, CD300E, CD300H, CD300LB, CD300LG, CD302, CD320, CD33, CD34, CD36, CD37, CD38, CD3D, CD3E, CD3G, CD4, CD40, CD40LG, CD44, CD46, CD47, CD5, CD52, CD53, CD55, CD58, CD59, CD6, CD63, CD68, CD69, CD7, CD70, CD72, CD74, CD79A, CD79B, CD80, CD81, CD82, CD83, CD84, CD86, CD8A, CD9, CD93, CD96, CD99, CDCP1, CDH1, CDH2, CDH5, CEACAM1, CLEC10A, CLEC12A, CLEC4A, CLEC4D, CLEC7A, CLEC9A, CR2, CRTAM, CSF1R, CSF2RA, CSF2RB, CSF3R, CTLA4, CXCR1, CXCR2, CXCR3, CXCR4, CXCR5, CXCR6, DDR1, DDR2, DPP4, ENG, ENPEP, ENPP1, ENPP3, ENTPD1, EPCAM, ERBB2, EVI2B, F11R, F3, FAS, FASLG, FCAMR, FCAR, FCER2, FCGR1A, FCGR2B, FCRL1, FCRL3, FCRL4, FCRL5, FGFR1, FGFR2, FGFR3, FGFR4, FLT3, FUT3, FZD10, FZD4, FZD9, GGT1, GP1BA, GP1BB, GP5, GP9, GYPC, HAVCR1, HAVCR2, HMMR, ICAM1, ICAM2, ICAM3, ICAM4, ICOS, ICOSLG, IFITM1, IFNGR1, IGF1R, IGF2R, IGLL1, IGSF8, IL10RA, IL10RB, IL12RB1, IL13RA1, IL13RA2, IL15RA, IL17RA, IL18R1, IL18RAP, IL1R1, IL1R2, IL21R, IL2RA, IL2RB, IL2RG, IL3RA, IL4R, IL5RA, IL6R, IL6ST, IL7R, IL9R, INSR, ITGA1, ITGA2, ITGA2B, ITGA3, ITGA4, ITGA5, ITGA6, ITGAD, ITGAL, ITGAM, ITGAV, ITGAX, ITGB1, ITGB2, ITGB3, ITGB4, JAG1, JAM2, KDR, KEL, KIR2DL1, KIT, KLRD1, KLRK1, L1CAM, LAG3, LAIR1, LAMP1, LAMP2, LAMP3, LEPR, LIFR, LILRA3, LILRB2, LILRB3, LILRB5, LRP1, LY75, MCAM, MELTF, MME, MPL, MRC1, MRC2, MS4A1, MSR1, MST1R, MUC1, NCAM1, NCR1, NCR3, NECTIN1, NECTIN2, NECTIN3, NGFR, NRP1, NT5E, PDCD1, PDCD1LG2, PDGFRA, PDGFRB, PECAM1, PI16, PLAUR, PLXNC1, PRNP, PROCR, PROM1, PSG1, PTGDR2, PTGFRN, PTPRC, PTPRJ, PVR, RHAG, S1PR1, SDC1, SDC2, SELE, SELL, SELP, SELPLG, SEMA4D, SEMA7A, SIGLEC1, SIGLEC5, SIGLEC6, SIGLEC9, SLAMF1, SLAMF6, SLAMF7, SLAMF8, SLC44A1, SLC4A1, SLC7A5, SPN, TEK, TFRC, THBD, THY1, TLR1, TLR10, TLR2, TLR3, TLR4, TLR5, TLR6, TLR7, TLR8, TLR9, TNFRSF11A, TNFRSF12A, TNFRSF13B, TNFRSF17, TNFRSF18, TNFRSF1A, TNFRSF1B, TNFRSF21, TNFRSF4, TNFRSF8, TNFRSF9, TNFSF10, TNFSF11, TNFSF13, TNFSF13B, TNFSF14, TNFSF4, TNFSF8, TNFSF9, TREM1, TSPAN7, VCAM1, VPREB1

Column: 41598_2024_67270_MOESM2_ESM.xlsx-Supp_Table_S8_Domestication-Gene_Symbol
Genes (36): ASIP, CRYL1, DEFB103A, DUSP22, EXOC2, FOXL2, HBE1, HBM, HERC5, HERC6, HMGA2, KIT, KITLG, LUC7L, LYST, MC1R, MITF, MLPH, MTMR7, MUC6, NBEA, PMEL, POP1, RNF213, RRM1, RXFP2, SLAMF1, SLAMF7, SLC12A7, SLC34A2, SLC45A2, STIM1, SUPT3H, TRIP13, TRPM1, TYRP1

Column: 41598_2024_67270_MOESM2_ESM.xlsx-Supp_Table_S9_Traits-Gene_Symbol
Genes (371): ABCC8, ABCG2, ABITRAM, ACACA, ACLY, ACSL1, ACSS2, ADAM9, ADCY6, ADIPOQ, AIDA, ALDH1A1, ALX3, AMN1, ANAPC1, ANKFN1, ANTXR2, APCDD1, AQP1, ARHGAP42, ASB11, ASIC3, ASIP, ATP1A1, ATP1B2, B4GALNT2, BCL2, BCO2, BHLHE41, BMP15, BMP2, BMP6, BMPR1A, BMPR1B, BMS1, BNC1, BTBD7, CACNA1S, CALCR, CAPN6, CAPNS1, CCNA2, CCNB2, CCR1, CDC6, CDH2, CDK8, CDKN1B, CDS2, CEBPA, CFTR, CHORDC1, CHP1, CMPK1, COL1A1, COL6A5, COL6A6, COP1, CPT2, CREB1, CREB3L4, CRY2, CSF1R, CTBP1, CTNNB1, CUX1, CXXC5, DAB2IP, DAP, DDX47, DGAT1, DGAT2, DGCR8, DIS3L2, DKK1, DNAJA1, DNAJA2, DNAJB1, DNAJB4, DNAJC12, DNAJC14, DNAJC18, DNAJC7, DNAJC8, DSC2, DSG1, DSG3, DSG4, DTNBP1, DVL2, E2F8, EDAR, EDN3, EIF2AK4, EIF2S2, ELOVL6, EPHA5, EPHX1, EPPK1, ESR1, EVPL, EWSR1, EXT1, FABP3, FABP4, FAIM, FAM107B, FAS, FASN, FAT1, FBF1, FBXO44, FBXW11, FGF12, FGF4, FGF5, FKBP4, FMO2, FOS, FST, FZD3, GAB1, GABRG3, GATAD2B, GATB, GCFC2, GDF9, GEM, GFAP, GFPT1, GHR, GHRH, GJB3, GLIS1, GOT1, GP5, GPAM, GPAT2, GPR143, GPRC5A, GRIA4, GRM8, GRXCR1, GSTA1, GSTCD, HIF1A, HINT2, HOXA10, HOXC12, HOXC13, HSD11B1, HSD17B7, HSF1, HSF5, HSP90AA1, HSP90AB1, HSPA12A, HSPA1L, HSPA2, HSPA4, HSPA8, HSPA9, HSPB2, HSPB6, HSPB7, HSPB8, HSPB9, HSPD1, HSPE1, HSPH1, IGF1, IGFBP2, IGFBP3, IGFBP4, IKZF2, IL6, INHBA, INSR, INTS6, IRF2BP2, ITGA11, ITGB1BP1, ITPR2, KBTBD2, KIF16B, KIT, KITLG, KLF4, KRTCAP3, KSR2, LALBA, LAMA1, LAMB1, LAMC2, LEF1, LEP, LEPR, LHX2, LIF, LIPG, LPIN1, LSM5, LUC7L3, MAP2K2, MAP3K7, MAPK8IP1, MC1R, MC5R, MCAT, MITF, MLPH, MMP12, MSRB3, MSTN, MTOR, MVD, MX2, MYO1A, MYO5A, NBEA, NCOA6, NDUFB3, NF2, NFKBIA, NLGN1, NPC2, NPFFR2, NPR2, NRG3, NRIP1, NRXN1, NRXN2, NT5C3A, NTRK3, OAS2, OIP5, OLA1, OSM, PAEP, PALMD, PCDH9, PDCD6IP, PDE3A, PDGFD, PEBP4, PER3, PEX14, PGM2L1, PGR, PHYH, PIK3CA, PIK3R4, PITPNC1, PLA2R1, PLCB1, PLCE1, PLD5, PMAIP1, PML, POLD2, POSTN, POU1F1, PPARD, PPARG, PRKG1, PRL, PRLH, PRLR, PROKR1, PSD2, PSMA2, PTPN11, PTPN13, PTPN3, PTPN9, PTPRR, RAB17, RAB37, RAB39B, RALY, RALYL, RARA, RBM11, RBM25, RBP4, RBPJ, RFLNA, RGS3, RHPN2, RNF145, RPS27A, RPS6, RPS6KA1, RTN1, RTN4IP1, S100A8, SAA1, SBK1, SCD, SCD5, SCMH1, SCNN1D, SEMA3D, SERPINE1, SERPINE2, SETD4, SETD7, SFRP4, SGK1, SHH, SHROOM2, SLC22A4, SLC27A2, SLC2A1, SLC45A2, SLC4A11, SLC8A3, SLC9A4, SLCO1C1, SLIT2, SLIT3, SLITRK2, SMAD3, SMARCA5, SMURF2, SOCS3, SOD1, SOX5, SOX9, SPAG8, SPTLC2, SRC, ST3GAL3, STAT3, STAT5B, STEAP3, STEAP4, TACC3, TBL1X, TBX15, TCF7, TENT5A, TFDP1, TLR4, TMEM154, TMEM33, TNF, TNFSF12, TNFSF4, TNNC2, TP53, TPTE2, TRAP1, TSNARE1, TSPEAR, TUBB, TUBB2A, TXNIP, TXNRD2, TYRP1, UBD, UBE2E3, UBE2I, ULK4, USP13, VAV3, VDR, VRTN, YWHAZ, ZIC1, ZIC5
